Source: Rummagene, which extracts columns of genes from supplementary tables. Genes are given as human symbols even where the study used another organism, and not in the table's order.

Genes (11): CASP1, CASP3, CCL20, CSF1, CXCL8, GAPDH, HMGB1, HSPA1A, IL18, NLRP3, ZP1
Column: cancers-14-01546.nxml--Gene
Caption: ensure reproductivity. The primers used for these reactions are shown in Table 1 and **Table 3**  Primer sequencesZPB1CASP1CASP3BCL-2HSP70HMGB1CXCL8CSF1CCL20NLRP3IL-1βIL-18GAPDH

Paper: PMC8946808
